Source: Rummagene, which extracts columns of genes from supplementary tables. Genes are given as human symbols even where the study used another organism, and not in the table's order.

Genes (103): ABI3, ADGRE5, ADGRG1, AHNAK, AIF1, ANXA1, ANXA2, APMAP, C12orf75, CAPG, CCL4, CCL5, CD8A, CD8B, CFD, CITED2, CLIC1, CMC1, CPPED1, CST3, CST7, CSTA, CTSC, CTSW, CX3CR1, CYBA, CYBB, DOCK5, EFHD2, EIF4A3, FCER1G, FCGR3A, FCN1, FCRL6, FGFBP2, FGR, FLNA, GAB2, GNG11, GNLY, GSTP1, GZMA, GZMB, GZMH, GZMK, HLA-DQB1, HLA-DRA, HOPX, IFITM3, IFNG, IL32, IL7R, ITGAM, ITGB1, KLRD1, KLRG1, LDHA, LEF1, LGALS1, LGALS3, LYN, LYST, LYZ, MATK, MCTP2, MYO1F, MYOM2, NAMPT, NKG7, NR4A2, NRGN, OAZ1, PLEK, PLXDC2, PTPRE, RAB31, RBM47, RETN, RGS18, RHOC, S100A11, S100A4, S100A6, S100A8, S100A9, SAT1, SEC14L1, SERPINA1, SH3BGRL3, SIPA1L1, SLC8A1, SOCS3, SPI1, SPN, SRGN, STOM, TGFBR3, TMEM176B, TNFAIP3, TPST2, TYROBP, VASP, ZEB2
Column: 41598_2025_97330_MOESM3_ESM.xls-Table-S2-Unnamed_0; 41598_2025_97330_MOESM3_ESM.xls-Table-S2-gene

Genes (497): ACBD3, ACSL1, ADAM8, ADAP2, ADGRE2, ADGRE5, ADGRG3, AFF3, AGTRAP, AHR, AIF1, ALDH2, ALDOA, ALOX5, AMPD2, ANXA1, ANXA2, AOAH, ARAP1, ARF4, ARHGAP18, ARHGAP26, ARID3A, ARL4A, ARRDC4, ASCL2, ASPH, ATF5, ATP2B1, ATP5MC3, ATP6V0B, ATP8B4, AUTS2, BACH1, BANK1, BEST1, BMP2K, BRCA2, BRI3, C19orf38, C1orf54, CALR, CANX, CAPG, CAPNS1, CARD16, CARD19, CASP1, CCDC167, CCDC32, CCL20, CCL3, CCL3L1, CCL4, CCL4L2, CCR1, CD109, CD14, CD180, CD1D, CD302, CD4, CD63, CD68, CD74, CD79A, CD83, CD84, CD9, CD93, CDKN1C, CES1, CFD, CFL1, CFP, CHST15, CIMAP1B, CITED2, CKAP4, CKLF, CKS2, CLEC4A, CLEC7A, CLIC1, CLIC4, CLMB, CLU, CPPED1, CR1, CREB5, CSF2RB, CSGALNACT1, CST3, CSTA, CSTB, CTSA, CTSC, CTSL, CTSS, CTSZ, CUX1, CX3CR1, CXCR5, CYBA, CYBB, DAB2, DAPK1, DDOST, DEF8, DENND10, DENND5A, DHTKD1, DMXL2, DOCK4, DOCK5, DOK2, DUSP2, DUSP5, DYNLL1, DYSF, EGR1, EGR3, EHBP1L1, EIF2AK4, EIF4E, EMP3, ENO1, EPSTI1, ERLEC1, ETS2, ETV6, EVI2B, EVI5, FABP5, FAM110A, FAM3C, FAR2, FCER1G, FCGR3A, FCGRT, FCHSD2, FCN1, FCRL1, FERMT3, FGD2, FHIT, FKBP2, FOS, FOSL1, FOXO3, FRY, FTL, FUOM, FUT8, G0S2, GAB1, GAB2, GABARAP, GABARAPL1, GADD45B, GAPDH, GBP1, GK, GLIPR1, GLRX, GLUL, GM2A, GNAI2, GNG5, GNG7, GPR155, GPR183, GRINA, GRK3, GRN, GSTO1, GSTP1, H1-10, H1-3, H1-4, H2AC6, H2AX, H2AZ1, H2BC12, HACD4, HBEGF, HCK, HDAC9, HDLBP, HERC5, HERPUD1, HIP1, HIPK2, HLA-DMA, HLA-DPA1, HLA-DPB1, HLA-DQA1, HLA-DQB1, HLA-DRA, HLA-DRB1, HLA-DRB5, HM13, HMGA1, HMGB2, HNRNPLL, HOPX, HRH2, HSBP1, HSP90B1, HSPA5, HYOU1, ICAM1, IER3, IER5, IFI6, IFIT3, IFNGR1, IGFBP7, IL15, IL18, IL1RAP, IL7R, IRAG2, IRF5, ITGA4, ITGAE, ITGAM, ITGAX, ITPR1, JPT1, JUN, KCNK6, KCTD12, KDELR1, KDM4B, LDLRAD4, LGALS3, LGALS9, LHFPL2, LILRA5, LILRB2, LPCAT1, LPCAT2, LRP1, LRRC59, LRRK2, LST1, LTBR, LY86, LYL1, LYN, LYST, LYZ, MAFG, MAP9, MAPKAPK2, MAPKAPK3, MCTP2, MED13L, MEF2C, METRNL, MFSD1, MGLL, MGST2, MICAL2, MID1IP1, MIDN, MLEC, MME, MPIG6B, MPST, MS4A1, MS4A6A, MSC, MSRB1, MT-CO1, MT-CO2, MT-CO3, MT1X, MT2A, MTSS1, MYADM, MYD88, MYO1F, MYOM2, NABP1, NAMPT, NBPF14, NCF2, NEU1, NFE2, NFKBIA, NIBAN1, NLRP3, NME2, NOTCH2, NPC2, NR4A2, NRGN, NUMB, OAS1, OAS3, OAZ1, P2RX1, P4HB, PAICS, PAK1, PARP1, PARP14, PDE4A, PDE4DIP, PDIA4, PDIA6, PDXK, PECAM1, PELI1, PFKFB3, PFN1, PGAM1, PHACTR1, PHACTR2, PHLDA2, PICALM, PIK3AP1, PKM, PLAC8, PLAUR, PLBD1, PLCG2, PLEK, PLEKHO2, PLSCR1, PLXDC2, PLXNC1, PMAIP1, PNP, POU2F2, PPBP, PPIA, PPIB, PPIF, PPP1R14B, PPP1R15A, PRCP, PRDX1, PREB, PRELID1, PRR5L, PSAP, PTAFR, PTGER2, PTPN18, PTPN6, PTPRE, PTPRJ, PTTG1, PYCARD, PYHIN1, QPCT, RAB13, RAB31, RAB32, RALGPS2, RANBP1, RARA, RASGEF1B, RASSF4, RBM47, RETN, RFX2, RGCC, RGS16, RGS18, RILPL2, RIPK2, RNASE6, RNF130, RNF19B, RPA3, RPL10, RPL22L1, RPN1, RPN2, RPS12, RRBP1, RUBCNL, RUFY1, S100A10, S100A11, S100A4, S100A6, S100A8, SAMD3, SAT1, SDF2L1, SEC61A1, SEC61B, SEC61G, SERPINA1, SERPINB1, SERPINB6, SESTD1, SGK1, SH2B2, SH2B3, SH3BGRL3, SH3BP5, SIL1, SIPA1L1, SIRPB1, SLBP, SLC11A1, SLC15A3, SLC25A37, SLC25A5, SLC2A6, SLC31A2, SLC44A1, SLC8A1, SLCO3A1, SMCO4, SMIM14, SNRNP25, SNX2, SNX8, SOCS3, SPARC, SPCS1, SPCS3, SPI1, SPN, SQLE, SRM, SSBP2, SSR3, SSR4, STAP1, STXBP2, SUB1, SULF2, SULT1A1, SYNE2, SYNGR2, TBC1D9, TCF3, TCF7L2, TCL1A, TENT5C, TESC, TET2, TFDP1, TGFBI, THAP2, THEMIS2, TIAM1, TICAM1, TIMM8B, TIMP1, TIPARP, TMCC3, TMED9, TMEM170B, TMEM176B, TMEM208, TMT1A, TNF, TNFRSF1B, TNFSF10, TNFSF13, TNFSF13B, TPST2, TRIB1, TSPO, TUBA1C, TUBB, TUBB6, TXN, TXNDC17, TYROBP, UBE2D1, UCP2, UNC93B1, VASP, VAV3, VIM, VOPP1, VSIR, WARS1, XAF1, YBX3, YIF1B, YWHAE, ZEB2, ZFAND5, ZFP36L1, ZNF296, ZNF385A
Column: 41598_2025_97330_MOESM3_ESM.xls-Table-S5-Unnamed_0; 41598_2025_97330_MOESM3_ESM.xls-Table-S5-gene

Genes (88): ACRBP, ACSL4, ACTN1, ADISSP, AKAP19, ARL4C, BIRC3, BTK, CARD16, CCND2, CD74, CDKN1A, CHMP1B, CHMP4B, CITED2, CKS2, CPNE5, CRIP1, CST7, CSTB, CTSC, CUX1, DOK3, DUT, EIF4E, ERLEC1, ERN1, F2R, GCH1, GNAQ, GSTP1, H1-2, H1-3, H1-4, H2AC11, H2AC6, H2AZ2, H2BC11, H2BC12, H3C10, H4C8, HSBP1, IER5, IL32, JARID2, JUN, MAL, MAST4, MCUR1, MLEC, MPST, MTURN, MYADM, NCF1, NEXN, NFE2, NINJ1, NRGN, NT5E, PCNT, PDIA5, PDLIM7, PLAC8, PLEK, PLIN3, PPIB, PSME2, RAB32, RNF130, RPL22L1, RPLP0, RPS12, RPS18, SEC11C, SLC25A37, SLC25A5, SOD2, SPHK1, SSR4, STAT1, STX7, TENT5C, TMEM167A, TYMP, VASP, YWHAE, ZFP36L1, ZNF703
Column: 41598_2025_97330_MOESM3_ESM.xls-Table-S9-Unnamed_0; 41598_2025_97330_MOESM3_ESM.xls-Table-S9-gene

Genes (103): ACTN4, ADGRG1, AHNAK, AIF1, ALOX5AP, ANXA1, ANXA2, ANXA5, APMAP, APOBEC3G, AREG, ATP2B4, BHLHE40, C12orf75, CCL4, CCL5, CCR7, CD27, CD74, CD8A, CD8B, CDK2AP2, CLIC1, CMC1, CRIP1, CST7, CTSC, CTSW, CYBA, EFHD2, EIF4A3, FCGR3A, FCRL6, FGFBP2, FLNA, FOSB, GABARAP, GBP5, GNLY, GSTP1, GZMA, GZMB, GZMH, GZMK, HLA-DPA1, HLA-DPB1, HLA-DQA1, HLA-DRB1, HOPX, ID2, IFNG, IL32, ITGB1, KLF6, KLRB1, KLRD1, KLRG1, LAIR2, LEF1, LGALS1, LTB, LYAR, MAL, MATK, MIDN, MYBL1, MYO1F, MYOM2, NASP, NKG7, NR4A1, NR4A2, PIM2, PLEK, PPIB, PPP1R15A, PRF1, PRSS23, PYHIN1, S100A10, S100A11, S100A4, S100A6, S1PR5, SAMD3, SGK1, SH3BGRL3, SOCS3, SPN, SPON2, SRGN, TBX21, TGFBR3, TLN1, TNFAIP3, TRABD2A, TSHZ2, TSPYL2, TUBB4B, ZBTB38, ZEB2, ZFP36, ZNF331
Column: 41598_2025_97330_MOESM3_ESM.xls-Table-S11-Unnamed_0; 41598_2025_97330_MOESM3_ESM.xls-Table-S11-gene

Paper: PMC11986106
